Paper: PMC12894258
Source: Rummagene, which extracts columns of genes from supplementary tables. Genes are given as human symbols even where the study used another organism, and not in the table's order.

Column: Table1.xlsx-Table_S2-Table_S2_The_Gene_Expression_Discrepancies_between_UPR-high_and_UPR-low_score_groups_in_single-cell_transcriptome; Table1.xlsx-Table_S2-Unnamed_7
Genes (1833): UBE2E2, YIPF2, HNRNPA1, FDFT1, TMEM42, RNF7, KDELR2, ABHD17C, CMTM4, LAMP2, ADM, EFNA1, STAT3, PTP4A3, TJP1, AHCYL1, ZBTB38, SLC50A1, SELENBP1, MIDEAS, GLIPR2, PDCD5, TBCB, RNF157, PMVK, PLEC, CCDC6, ZNF217, ZC3HAV1, CCDC186, TUBB2A, SEC23B, PRIM2, BASP1, ALKBH7, XRCC5, NSA2, PBX1, RAB27A, JUN, PSMC3, BLOC1S6, OTULINL, ETFRF1, MACO1, PKP4, ZG16B, SLC35E2B, LRRC8A, MXD4, HSPA8, RPLP2, CDK2AP1, TMEM268, TMSB10, ILF2, CCNI, MIA3, PDE9A, RPS25, RANBP1, MAGEH1, PFDN5, SLC2A4RG, POLR2G, DNAJC4, CHCHD1, TMEM129, SLC26A2, OCLN, CAMK1, KLF6, CRYL1, CERT1, SLC9D1, TIMM9, RASEF, CTDSPL, MRPL11, FOS, RPS23, ZNF358, RNF41, PBX3, BMPR1B, MRPL17, CREB1, CHLSN, PIM3, SLC39A9, TNFRSF14, ALDH6A1, MORN2, TMBIM1, ASPSCR1, B4GALT7, REPIN1, NFKBIZ, ADNP, SLC39A3, MCCC2, SACK1H, BMPR2, RRAGA, KHDC4, ANK3, DYNLL2, SNRPB, MRPS33, SLC33A1, MRPL3, ESRP1, SIAH1, ATG101, POLR2M, COX5B, ARL5B, SSBP1, UBE2D1, SLC39A1, SYF2, SUGP2, SBF2, KLK4, ADH5, ALDH9A1, CYP20A1, ELF3, BRMS1, ABHD12, CITED2, CHMP1B, CBX3, HSBP1L1, MRPL21, IMPACT, ATOSA, KDSR, ZNF511, VDAC3, POP5, LSM1, PFDN1, UGDH, SLC25A39, TMEM205, ZFAND3, NCAPD3, GARRE1, EEF1B2, GLRX2, LSM10, ARL6IP5, SC5D, TMEM214, PM20D2, PDHB, BIK, PSME2, LRRC26, ECE1, TRIM33, GCC2, MYO6, VAMP8, HAPSTR1, TMEM33, DNPEP, KLF4, TMEM167A, TRAPPC1, NKX3-1, CDH1, CD24, CCDC59, RBBP6, NPDC1, CLDN8, AGO2, UBE2A, AP3D1, RCOR3, ECPAS, COQ7, B4GALT3, CHD9, MYL6, HMGB1, ATF3, BAZ2B, NAA20, APLP2, NTAN1, IGF1, MANF, NAALADL2, MTHFD2L, DPCD, MBOAT2, ZNF626, GOLM2, ATP1A1, MEF2D, YWHAH, BLOC1S2, LPP, FOXA1, IDH1, LITAF, NEDD4L, NDUFB8, YPEL3, MCTS1, FKBP11, WDR11, SOD2, MAT2A, PGAM1, AASDH, SLC39A6, GNA11, INSR, SCYL1, ENTPD5, ISCU, JAG1, LSM3, ATP6V1D, SON, RPL14, SCCPDH, BDP1, P4HTM, KGD4, ARPC3, RNF145, CPSF7, EIF2S2, IRS2, JMY, SLC17A5, AP1G1, ABHD2, MLST8, PKM, COX17, GAA, MRPL51, TMEM245, ANKRD37, EMC6, TM2D3, TMEM220, TIPRL, GDF15, CMSS1, ENTPD6, GADD45B, PRPF31, ALDH1A3, NIT2, RBBP7, EMG1, APPL2, MAST4, ZMPSTE24, TMED2, IGFBP2, UXT, CASZ1, CYB5R3, BUD31, UGP2, HM13, NDUFS2, RPS7, BAIAP2, LDLR, TOM1L2, OGN, NUDT22, SEC22C, YWHAB, SELENOS, STX16, CAST, RABEP2, NSF, BICDL2, LSR, CXCL8, NPEPPS, ABHD14B, SNRPD1, PCSK1N, SAYSD1, OSBPL8, PPP1R14B, CRAT, TSLIG1, PLPP1, SELENOT, ZC3H15, USP54, BTBD7, CACNA1D, PSME3, C11orf58, FUBP1, CLGN, IPO7, ADRB2, IL17RC, NR2F2, TMEM259, TPD52L1, RPN1, NFAT5, MAP2K1, NFIC, RALGAPB, ZBTB10, GALNT7, HSP90B1, PDIA4, ZBTB44, COG3, SLC25A17, FBXL5, ANP32B, ANXA5, PAK4, ARFGEF1, KCNN2, XBP1, TMEM134, ATP5MG, CARHSP1, AKAP1, MYH9, BCL2L1, WDR74, ORAI3, SNRPB2, CPNE3, SYCE1L, ZDHHC21, MYL12A, GNAQ, MRPL33, RHPN2, RPL21, AMACR, LMNA, MAPK1, PREPL, TMEM192, IER3, FNIP1, RPS20, IBTK, H2BC21, SETD5, ARL1, PTTG1IP, PDIA5, AP2M1, FUCA2, CAMK2D, UGCG, TMEM97, ARPC5, NDUFB6, LBR, SNRPG, PAF1, NUFIP2, GTF3C1, MAFG, SNCA, RSRC1, BOLA1, RAB4A, NAMPT, NICOL1, MACROD1, THYN1, FHIT, GLO1, SMG1, H2AZ2, PHGR1, GRPEL1, IQGAP2, NUP50, ENO1, SLC30A5, TKT, DNAJC8, C11orf96, PIGH, HES1, NUP93, GANAB, EMC4, NDUFB3, MED10, MT1G, PSMA5, NHP2, MON1B, YIF1A, AMOTL1, CTSB, PHB1, HELZ, SNRPN, MAPK6, REEP6, SPATA13, ELK4, REXO2, ANTKMT, XRRA1, TM9SF3, BCAS2, RPL34, U2SURP, DDX3X, CBX4, IFRD1, APIP, MTCH1, AKT1S1, SHROOM3, UBE3C, RBM18, PSAP, FAM174A, NDUFS1, TSSC4, BCCIP, TRPV6, EZR, DEK, ZFP36L1, ERN1, COMMD3, EBNA1BP2, JUNB, ABCC4, DPM1, SLC4A4, DDX27, LCOR, SELENON, BZW2, DCXR, MAP2K3, ATP6V0E1, APCDD1, H2AC25, CDYL2, TMED10, BCAM, CD47, PSME3IP1, ADPGK, ZNRD2, DDAH2, HGSNAT, PGRMC2, KIF21A, ADD3, COPS3, FRMD4B, ARHGEF26, SLC35A3, ZFX, BAZ1B, HEXIM1, SEC14L2, CDIPT, PPP1CA, DNAJC7, PRPF19, SF3B6, THRB, SERPINH1, TRIM68, PODXL2, ZMIZ1, TBPL1, CCT8, SLC35A1, SNRPC, WBP11, CHCHD2, C17orf58, SMPDL3A, NECAB3, SSR3, LSS, SMC3, PDCD10, CHPT1, DPP4, EGFR, ABCF1, RAB21, REL, MPC2, TARS3, MGRN1, PRPF38A, TWSG1, PTBP1, PDHA1, LTBP3, GTPBP4, BACH1, SPATA20, PIGK, TRAPPC4, ELL2, USP48, TRIM36, ERLEC1, EEF1E1, PHYHD1, DYNC2I2, SLC35F5, MGST1, NUDT9, ZNF677, SNX2, QKI, PHF12, IER3IP1, GATA2, FYRD1, YPEL2, RNF19A, ZNF91, SPCS2, EPM2AIP1, BLVRA, SNRPF, NUDT19, SEC22B, SRRM2, CBFA2T2, XIAP, FAM234A, FRG1, CRLS1, ARFIP2, GNAI3, TAOK1, IRF1, NBN, MAGT1, DGCR6L, ARF4, CCT6A, VKORC1L1, SMIM1, ZFYVE16, NCKAP1, UBE2M, CPEB3, PEA15, CDC73, TCEA3, POMGNT1, FAAP20, C8orf82, GID8, ZNF680, VEZT, KEAP1, DDX1, LTAP1, TEX261, HSBP1, CTSF, ARRDC1, SLC16A1, ZNG1A, SLC1A5, LMBRD1, FKBP3, DCUN1D5, ARPIN, ZFP36, CALM1, PLEKHB2, MAPK9, SCOC, ZDHHC4, PLPP6, USP22, ASAH1, BET1L, UTRN, SAR1B, TNFAIP8, LMO7, ZNF322, VGLL4, ILK, ACADSB, H2AJ, NHERF2, MYCBP2, HNRNPM, FAM107B, MRPL58, PTPN13, UBE2J1, SEC63, PRKAA1, UBA2, DUSP1, SLC19A2, SERPINB6, PDE3B, RETREG2, CANX, RPS24, ACLY, CD276, GMPS, TP53INP1, SOAT1, METTL5, PRR13, PPHLN1, CHSY1, CCDC12, RPRD1A, EIF3M, NDFIP1, RPL22L1, CSKMT, EIF2AK4, SAMD4B, SURF4, SRM, NUDT3, UPF2, TXNDC17, MLLT3, PPA1, SWI5, RAB7A, ATP2A2, ZDHHC24, DAP, SRSF7, ATP13A3, KLK11, TNKS2, KLHL9, BRD4, POLR3E, RBM8A, PCYOX1, RBMX, EIF1AY, DHRS13, RASSF3, NPY, RLIM, SIX1, TRIAP1, AP3M1, ZC3H13, TMEFF2, TMEM254, TRAM1, CCDC50, MZT2B, KLF2, COQ8A, SLC25A1, AGTRAP, ZFHX3, DNAJC1, PGM3, NBEAL1, DHRS7, OLA1, ZMAT2, COX4I1, DEDD2, PSMB2, ECHS1, MCFD2, SLC35B1, NIPA2, CLCN3, CMC1, SRP14, PIGM, IFITM3, GLRX5, EIF1B, SLC71A1, EFHC1, HNRNPL, GULP1, PSMC1, SRI, TMEM9, NUP58, AZGP1, MAGED1, DDRGK1, CWC15, LRATD2, PSMB3, SNRPD3, ASH1L, SQLE, PRDX6, HDDC2, DHCR7, NOPCHAP1, CAND1, ADIPOR2, DOP1B, ISG20, CD151, PIK3CB, ABI2, PIM1, MRPL15, LRP10, ITM2B, NENF, CHPF, TERF1, TXNDC15, TLK1, TMEM150C, G6PC3, PTPRM, PSME1, HIKESHI, ZNF350, SAV1, ADAM10, SEC23IP, DNAJC3, GOLGA5, CIRBP, PLPP5, SERP1, GREB1, SLC7A8, EIF4A2, NBPF19, HEBP2, PREB, TM4SF1, TMC4, GLRX3, CDC50B, SIGMAR1, RERE, YEATS4, NFIB, FCGRT, ATP6V1A, PYCR1, NCOA4, KLK3, HID1, BMI1, WSB2, MAP7D1, EBP, PRSS8, GOLPH3, TBC1D9B, FLOT2, BICD1, SAT1, SDCCAG8, KLK12, SDF2L1, PEX10, TC2N, PANK3, GOLT1B, KIF1B, EXTL2, HAGH, OSBP, SELENOH, NOL3, CFAP36, UBE2Q2, OAT, BEX4, HDHD5, FAM219B, RANBP9, ZNF577, NSD3, SERINC1, PTPN18, RTN4, FURIN, COLEC12, CHURC1, PRPS1, TMEM147, EMC10, NUCB2, PFDN2, KIF5C, PDPK1, TMPRSS2, TUBB, KAZALD1, HLCS, TRIQK, COMMD4, EPHX1, CD2AP, CHD3, RAB1B, STMN1, PBDC1, LSM7, RHOU, SGMS1, NFE2L1, PRMT1, OGFOD3, IFT25, TMEM11, DNAJB9, AFF4, APMAP, FAM168B, SAR1A, DDIT4, CIAO2B, PSMG2, TFF3, BCAT2, HOXB13, RNF181, RAMP1, TM2D1, UBXN4, MRPL47, SF1, SYNE4, DGKD, B2M, NUTF2, SMIM19, PLA2G2A, FNIP2, POLR1D, TOB2, RAB6A, ATF5, TSG101, PHB2, GALNT1, GPR160, PPP2R2D, RPL9, NDUFA5, RNF187, GNPTG, RBL2, SF3B5, SLC39A10, MRPL22, ATP5MJ, DMXL1, SLC35H1, CD44, PSMC2, C1orf122, NCOA1, GCNT2, MAZ, NDUFA8, CD63, DDX24, ITGAV, CREBRF, CDK5RAP3, MAFB, ATXN2, MAL2, UNC13B, LIMCH1, PPIA, LIG3, EBAG9, IGF1R, CYB5B, LONP2, RPF1, RSRP1, FXYD3, NR4A1, ATOX1, TMEM141, RNF139, TLE3, TUBA1C, VMP1, BPNT2, MED28, COA6, SIRT2, BCAP29, CLSTN1, TBX3, TSPYL2, RPL39, APP, FKBP2, KDELR1, HSPA6, RCN1, PSD4, ANPEP, RBM47, GOLGA2, ZNF770, PPIB, GPAA1, CD2BP2, EEF1A1, CHCHD10, WRNIP1, HES4, RPS14, SREBF2, SGPP1, SLC33A2, GMCL1, TEX264, ADRB1, SDHD, SEC16A, RPS13, KARS1, R3HDM2, LDAF1, CDC5L, RPL36A, TSPAN8, RAC3, CHIC2, TXN, METRN, PTPN1, TXNDC11, GLTP, RPS27L, RAB10, PLGRKT, TSC22D1, NEIL1, PLEKHH1, PSMD3, TXNDC16, STEAP1, TRIB1, ATP8A1, TUBA1B, DCTN3, DHRS7B, RBM25, CCN1, ADAR, CREB3L2, CYSTM1, NKTR, BLOC1S1, MESP1, PIK3C2A, S100A11, ICAM1, UBE3A, HSPA5, ZDHHC12, CPNE4, GNB1, ATP5F1C, STRAP, HYOU1, SRARP, MIGA1, TVP23B, MRPL32, MEAF6, NELFCD, RPL41, LRRC75A, COPA, GTF2A2, HSPA1B, NDUFS5, LMAN1, OR51E2, RWDD2A, PDIA3, FLNB, FBXO32, SNW1, C1QBP, MDK, GSTA4, CDK19, MAP3K2, METTL9, RNF4, GPI, PPP1R16A, ACBD6, MRPL40, CALU, IL6ST, PERP, MRPS18C, RPN2, RPS10, DARS1, SRSF6, PTDSS1, YIF1B, EIF5B, EGR1, TMSB15A, MDH1, POLR2H, CD164, CTDSP2, FOXO3, VBP1, IGSF8, FOLH1, PDCD7, ABI1, NPNT, PPP1R1B, CDKN1A, SIPA1L3, NSUN6, CALD1, PSMA3, TMEM263, PLOD1, HSD17B4, LNPEP, THSD7A, UBE2W, RPA3, MICOS10, ANKH, ZBTB16, BUB3, SLC39A4, PPP3CA, SSR1, NOTCH2, NEU1, MT2A, FBXO22, EPN2, ENDOD1, AMD1, TMED1, RNF14, ID2, SPATS2L, HNRNPA2B1, ZC3H12A, SENP6, ARID1A, TPRKB, HDAC2, FAM91A1, RUSF1, FNDC3B, ZFTRAF1, TMEM106B, POLR1F, VAMP2, PPFIA1, ASNSD1, RPL35, GPX1, CHKA, SEC31A, ARL4A, ATP6AP2, ODC1, ELP2, TRPC4AP, NR4A2, KRT10, GLUL, TSR3, SESN3, SYNGR2, CNKSR3, FOSB, MRPL19, SMYD2, NFU1, SEC24D, NBL1, BANK1, TP53I11, PRXL2A, PPM1K, CYB5R1, NCSTN, MBP, ACAA1, BAMBI, ABCA5, TMEM125, EPB41L5, FAM13C, KPNA6, ANTXR2, PCID2, SLC30A4, SEZ6L2, NDUFA12, NFKB1, NR2F6, HNRNPA3, GPBP1, TENM1, YTHDF3, PSMF1, TRAPPC2L, NUBP2, ZNF552, ADRM1, LARP1B, CNOT6, EPHX2, RPS19, TMEM60, GGCT, SARAF, DIP2A, CANT1, GCNT1, SLC45A3, PDSS2, ZBTB43, POLR2J, DNAJA4, LARP4B, CYFIP1, ZBTB7A, ACTB, FAM114A1, UBE2E3, OSTC, ARL6IP1, RUVBL1, FUCA1, RNF185, ARPC2, PRKAR2A, SHROOM1, MBOAT7, AHCY, HACD2, PIAS1, MMP24OS, ENOPH1, USP33, CDC50A, CCNL1, DPY30, PNPLA4, VWA1, ALDH7A1, THAP5, FSTL1, NUDC, ADAMTS1, VIPR1, KIF22, HEBP1, GMNN, TMEM41B, ZDHHC9, CNPY3, TXNL4A, ACSM1, MTDH, LRBA, SEC11C, PTGR1, OCIAD2, C2orf68, TNRC6B, HMGA1, RBBP4, MTMR3, SLC25A33, ZNF827, CNPY2, VPS37B, TUSC1, MMAB, PSMD9, MIOS, TRUB2, VMA22, BAG3, ACP3, ZNF761, COBL, GALNT11, ATG3, CTBS, PDIA6, NUDT8, RPS6KA3, KLK2, EIF1, PARL, TMEM230, NUDT5, POLE3, LRRC41, SERTAD1, SBDS, RDH11, ABHD11, CDC42EP5, PPM1B, RPL26L1, LYPLAL1, STAP2, PITHD1, CLPTM1, MRPL50, SPPL2A, AK4, MYDGF, NUS1, VTI1B, LBH, HNMT, MRPL27, ATP1B3, F3, TMEM87A, DYNLL1, TGIF1, TMA7, PDS5B, NARF, TAOK3, NME3, BRD2, APH1A, VPS29, GOLM1, VPS36, FAAH, ITFG1, ARHGEF12, MAP7, YTHDF1, SLC38A2, MKLN1, ITPR2, SNRPD2, SH3RF1, HMGN3, PTP4A2, HOOK2, RUNDC1, RHOC, ACAT1, NUCB1, HSPA1A, DYNLRB1, LSM5, UBL3, KLHDC3, WNK1, UBE2N, EPB41L4B, ZNF462, CSRP1, PDE4D, STEAP4, BTG2, WSB1, NUP62, TMX4, PRNP, NUDT16, BRI3BP, DHX29, SKIC3, DBT, SMIM14, PSMB7, RAB18, NKAP, RNF43, H4C3, MCL1, DTD1, PPP1R15A, MRPS6, NDUFS4, HAT1, SLC27A5, SH3BGRL3, BRI3, FAM174C, OTUD5, RAB3GAP2, COX20, PPM1H, ACBD3, FAM89B, PPM1A, SLC35E1, CYB561D2, SSB, KIAA0319L, RPS27A, ANKRD12, HPN, STK39, SLC5A3, RHBDD2, S100A10, PSMC5, SCAND1, ZNF844, RAB27B, ACAD8, KDM2A, NOB1, RAD9A, NAT9, PKP3, NFIA, C2orf72, ABHD17A, MKNK2, NTMT1, RAB29, CCT5, TRAF7, GRINA, DYNLT1, PIGX, PTPRF, GPS1, PRKAA2, NFATC3, NME4, UBE2B, TCEA2, CCNY, SPAG7, TMED5, PRAC1, TTC1, TRPM8, CALR, CRIPT, DGUOK, LYRM4, RER1, CRELD1, GPN3, PAPSS1, ELOVL5, EFNB2, SHARPIN, GALNT3, BORCS7, PHIP, MT1X, KIF9, OXCT1, DNM1L, NME1, EEF2, PCNA, CTSD, SCD, TM9SF2, C6orf62, AGPAT1, IDH3B, POMP, GADD45G, SMS, ACACA, MRPL23, HACD3, MAN1A2, CHD2, CNTNAP2, SMARCA2, RASD1, NXF1, SLC30A7, SMCO4, STARD10, HSD17B6, FBXO9, VPS26B, LCLAT1, PXDN, TMEM160, SMARCE1, DUSP16, STX10, RTRAF, DIDO1, ZNF639, NHLRC2, SASH1, BANF1, GPBP1L1, SYVN1, KLF9, POLE4, SLU7, TBC1D4, NOL7, VPS25, AP1B1, TSPAN1, SLC44A4, EIF2S1, RAMAC, FAM117B, EVL, GRAMD1A, SLC38A11, JUND, OSTF1, P3H4, FAT1, FGFR1OP2, STUB1, IK, CERS6, LETMD1, RPL17, SETD7, CMTM6, PIN4, PPP1R7, ARRDC3, CLDN7, RFK, HNRNPH3, TNFRSF19, SCAMP1, DICER1, PXMP4, STAU2, NIBAN2, TMEM68, FBXO25, INTS6, TRA2B, PDE4B, XPO6, USP34, SOCS2, CCDC28A, RBMX2, IDH2, THAP4, TMEM179B, RBM3, ZMYND11, AFF1, MAP1LC3B, ERO1B, NAA50, PPP2R3C, HMGXB4, SIL1, ATP6V0E2, MFSD1, RAP1GAP, SPATC1L, MTHFS, PFN1, RPS6, ATP5F1E, VEGFA, DAG1, DNAJB1, MSMO1, LYPLA1, ALG2, DDI2, ZNRF3, MED29, TACC2, SUMF1, ELOVL1, C14orf119, ARHGAP6, NT5DC1, TMEM54, YWHAZ, COX7B, CDC42BPA, CST1, RRBP1, DUS1L, FARP1, ERRFI1, PFDN4, RTF2, MKRN1, WLS, NOP10, LRATD1, UQCRQ, PHKB, SPON2, PGM2L1, CCNC, RIPK2, SMPD1, CLIC1, BAG1, SLC3A2, RAF1, EIF4EBP2, HLA-C, PTPRA, ALDH18A1, C1orf21, MRPL12, CSRNP1, ZFP36L2, USF2, SEC61A1, SRSF3, BEND4, ERGIC1, PFDN6, FOXP1, DSC2, THOC7, RPAIN, TMEM131, HMGCR, BAD, PGLS, LY6E, CLTC, GORASP2, RAB17, ARIH1, RABAC1, AZIN1, SRSF8, ACO2, ZNF451, MYLIP, ZNF532, ATP6V0B, MAGOH, SFTPA2, STMP1, TIPARP, MRPS25, CCNG2, EIF5A, RPS4Y1, KLF5, NCOA2, CKAP4, TNFSF10, YBEY, SLIRP, FLII, GMDS, MMADHC, CREB3L1, ATL3, PSMD6, ZNF562, ATXN7, BNIP3L, IER2, SREK1, PPP1R15B, PTS, TPD52, COMTD1, TJP2, D2HGDH, URI1, NUB1, PCNX4, CHMP4C, NIBAN1, AFDN, PUM1, HDLBP, YIPF6, GLUD1, NOSIP, KRR1, DNAJC5, ACSL3, SNTB2, PRKACB, MIDN, NDRG1, ANXA4, CFAP68, MZT2A, DDAH1, CTSZ, RPL26, GABARAP, FBXL3, NBPF14, GMPPB, FEM1C, LRIG1, PTPA, TAX1BP1, PDLIM5, CMAS, MRPL9, CRELD2, PSMA2, HMGCS1, PDXK, RAB2A, C15orf61, MT1F, PSMB6, NT5C2, PSMD4, GSTO2, P4HB, ELOVL7, ALKBH5, RNF130, SDHA, ZNF791, GABARAPL1, UBE2L3, CTTN, HERC3, GLMP, ZNF275, MAFF, MIPEP, SPECC1L, ATP6V1F, ZHX1, LAMTOR5, WIPI1, CYB561, SPOCK1, ARHGAP32, PPP1CB, LENG9, RPL35A, PSMB1, MAP3K11, POLR1H, ATP5PD, DEGS1, TSPAN13, DBI, SELENOM, SEL1L, PRKAR1A, NQO2, TMEM25, THEM6, UBR5, CKS2, NDUFS6, ELOVL2, AP1S1, PMEPA1, CPE, EIF4E2, ARL3, CCDC47, TTC3, MINDY2, SPPL3, PPP4C, TMED7, BTG1, SERINC3, DSG2, COPS6, HMGB2, TUSC3, SEMA3C, CDK2AP2, SETD3, RDH10, BCL6, CYB561A3, GFPT1, PRRC1, COPS7A, PRUNE2, SLC39A7, PAFAH1B2, ATP6AP1, MED4, SPTY2D1, RSL24D1, SH3BGRL, PAIP2, TOMM5, HSPH1, PGP, STT3B, MAP2K2, HMOX2, DYNC1LI1, ZNF652, SAMM50, ASRGL1, SOX9, STEAP2, NPTN, IARS2, RBIS, DDR1, COBLL1, TMEM167B, TAF9, TCIM, THUMPD1, SLC52A2, TAF12, CAMKK2, SUB1, APRT, GSTK1, EMP2, TBL1XR1, JKAMP, HSD17B10, SCAMP2, MPLKIP, TM7SF2, PDCD6, TMSB4X, SHC1, RALGAPA2, DUSP23, TRMT10C, PJA2, FAM174B, GGCX, ARG2, PRDX1, TSPAN6, RPL13, PGK1, SUZ12, FGFRL1, PDXDC1, ZFAND2A, MYL5, SAP18, SEC24A, SCAMP4, AK6, CEBPD, DMAC1, NPC2, STRADB, TMEM219, QDPR, SERHL2, BCL2L13, TTLL7, SUCO, ABRACL, NDRG3, NHSL3, ATP11B, HEXB, SESN1, CDS1, C9orf152, ARFGEF3, MXD1, FNTA, TRIM8, SIM2, GPATCH2, RNF141, ZNF75A, UBN1, CAB39L, DERL1

Column: Table1.xlsx-Table_S4-Table_S4_Gene_lists_included_in_the_calculation_by_the_two_random_forest_decision_methods; Table1.xlsx-Table_S4-Unnamed_1
Genes (402): MAP2K3, NUDT19, PEX10, ABCC4, ABRACL, EIF3M, NHSL3, C2orf68, ESRP1, CRLS1, BCCIP, HNRNPA1, SLC4A4, DEGS1, MAP2K1, EVL, TMSB15A, CDYL2, RAMP1, ACACA, CBX3, SEC11C, GOLPH3, MACROD1, LYPLAL1, SPON2, GTF3C1, ACAD8, XBP1, RFK, NUDT8, IFRD1, MRPL3, SLC19A2, PDIA4, EEF2, KIAA0319L, SACK1H, FNIP2, SLC35E1, SLC35B1, PLEKHH1, SHROOM3, ARFIP2, TRAF7, BCAP29, BRI3BP, ERGIC1, PLPP6, ALDH6A1, C2orf72, ENTPD5, STK39, GAA, FAM89B, LRBA, SCYL1, TXNDC11, CMTM4, CLDN8, RPS10, C17orf58, EPB41L5, CRAT, MTHFD2L, NPY, NAALADL2, TP53I11, WSB2, CYB561A3, NDUFB8, NICOL1, MAP7, CTTN, FAM117B, HID1, PDE9A, POLR3E, OLA1, TENM1, APMAP, CNTNAP2, GCNT1, ZNF680, PXDN, LSR, STARD10, FOLH1, HNRNPL, MYL5, SPOCK1, NOB1, SEC16A, SIAH1, PCSK1N, PDE3B, GREB1, ATXN2, SIPA1L3, ARL6IP1, ATP6V0E2, TRIQK, SMIM1, COLEC12, GLO1, WSB1, VPS26B, LIG3, SEL1L, SLC44A4, ARHGEF26, CNKSR3, DYNLRB1, CPNE4, IGFBP2, REXO2, RASEF, ARHGAP32, GPR160, SUGP2, GOLGA2, PSMD3, PM20D2, TKT, CACNA1D, PLA2G2A, PFDN5, SPATC1L, TAOK3, PYCR1, SMYD2, SYCE1L, FKBP2, SEC22C, ABHD17C, ZNF358, IGSF8, ENDOD1, SMS, GRAMD1A, HSD17B4, SYVN1, ATP8A1, PDLIM5, RNF41, ALDH18A1, EIF2S2, RHPN2, PPP3CA, RWDD2A, MRPL15, ARFGEF3, ABHD2, NKTR, TSPAN13, KAZALD1, TAF9, TBC1D4, FKBP11, CCT8, GDF15, MAL2, TRPV6, STEAP2, LTAP1, BEND4, FBXO25, SLC16A1, MIPEP, TMEM259, OCLN, PRPS1, TMEM263, DGKD, TUSC3, MAZ, CREB3L1, PTBP1, TMPRSS2, UGDH, EFHC1, XPO6, COMTD1, PIGM, ATP6AP1, GALNT1, LRIG1, SIX1, CBX4, SPECC1L, USP54, TC2N, MIA3, FOXA1, BLOC1S1, MTHFS, TRIB1, MON1B, SRSF6, TBL1XR1, TNFSF10, HSP90B1, STEAP4, CANT1, ACSM1, TRIM36, UBE2N, CHMP4C, MBOAT2, TP53INP1, CALR, GOLM1, BCL2L1, SOAT1, MAGED1, TMEM192, C1QBP, MIOS, SLC35E2B, KCNN2, SLC25A33, BMPR1B, TMSB10, DNAJC7, PAK4, GALNT7, GRPEL1, TMEM150C, PDSS2, RNF157, ZNF577, SLC38A11, TPD52, TMEFF2, BUB3, COBL, CDK19, RPAIN, CCDC6, SLC39A4, SLC25A17, RABAC1, ZBTB10, CASZ1, CBFA2T2, PMEPA1, DCUN1D5, ZNF217, OR51E2, LETMD1, RPL13, ZDHHC9, ZNF75A, SIM2, BCAM, TMEM97, KLK2, ODC1, GID8, EPB41L4B, TMEM87A, NSF, PTPN18, HOXB13, AMACR, ENTPD6, GADD45G, FARP1, CAMK1, B4GALT3, SEC61A1, CCT6A, GALNT3, CNOT6, PHF12, KIF5C, NSUN6, THEM6, CD276, LBH, DNPEP, PSD4, ALDH1A3, KLK3, ILF2, ELOVL7, SH3RF1, MYO6, PDXDC1, MTMR3, FOXP1, P4HB, TRUB2, NUDT9, SLC39A7, BRD2, AHCY, ZMPSTE24, CLGN, BICD1, TLK1, RALGAPA2, PLPP1, SEZ6L2, PRSS8, STEAP1, ZDHHC21, MRPL50, DCXR, GTPBP4, RAD9A, HNRNPA2B1, DNAJC5, GPI, DIP2A, PGM2L1, KLK4, HOOK2, BAIAP2, ZNF652, ACLY, UBE2E3, CAMKK2, PPP2R2D, SLC35F5, WRNIP1, UBE2E2, TMC4, RHOU, C9orf152, SPATA20, LCLAT1, ENOPH1, NUP93, NELFCD, MESP1, ZNF350, CCNG2, ASRGL1, TLE3, ATP11B, SAYSD1, COX20, TFF3, DDI2, DHRS13, SCAMP4, CNPY3, LYPLA1, CCT5, RIPK2, TBPL1, ADRB2, PPM1H, HLCS, RERE, BANK1, MAPK6, PIGX, KDELR2, REPIN1, FGFRL1, PLPP5, NEDD4L, ERO1B, TUBB2A, HYOU1, LARP1B, SAT1, RUVBL1, SFTPA2, EFNB2, DDAH1, PDIA5, ADPGK, TOMM5, RAP1GAP, SLC39A1, SERP1, ZNG1A, PPIB, DSC2, RPS20, ACSL3, FYRD1, PDIA3, ELOVL2, STRADB, VMP1, MCCC2, SLC27A5, CMC1, HDLBP, FKBP3, ORAI3, TRIM68, HACD2, CRELD1, ADRB1, THYN1, PDCD6, TRPM8

Column: Table1.xlsx-Table_S5-Table_S5_Gene_expression_situation_calculated_by_Cox_risk_regression
Genes (39): FGFRL1, GOLM1, TRIB1, CAMKK2, COX20, TRIM36, AMACR, PYCR1, NUDT19, CREB3L1, NDUFB8, C2orf72, FOLH1, ARHGEF26, SACK1H, RNF157, GPI, PPIB, BCAM, EVL, REXO2, RPS10, PFDN5, OR51E2, FAM89B, RUVBL1, TMSB10, CACNA1D, MYL5, HID1, PDIA3, DYNLRB1, BICD1, GDF15, FKBP2, NICOL1, SIM2, PDCD6, IFRD1
